Paper: PMC8523849 (part 2 of 6)
Source: Rummagene, which extracts columns of genes from supplementary tables. Genes are given as human symbols even where the study used another organism, and not in the table's order.

Column: Table_3.XLSX-Table_3-1-Unnamed_6
Caption: in a previous study (Guo et al., 2018). All gene signatures are listed in **Supplementary Table 3**  Click here for additional data file
Genes (87): MAP3K8 STAT2 LTBR IL3RA OSMR CBL IL4R FAS IL10RB SOCS1 IL1B IL17RA TNFRSF12A IFNAR1 CD14 IL17RB PTPN1 PDGFC CSF2 IRF9 IL9R JUN TGFB1 CD36 ITGB3 IL18R1 PIK3R5 BAK1 TNFRSF1A CSF2RB STAT3 HMOX1 INHBE EBI3 CXCL3 IL1R2 CRLF2 IL2RG PF4 SOCS3 GRB2 STAT1 HAX1 TLR2 IFNGR2 ACVR1B ACVRL1 CNTFR CXCL13 CXCL1 IL6 CSF1 CCR1 IL6ST IL13RA1 TYK2 REG1A PTPN2 CXCL9 CXCL10 CD9 CSF2RA DNTT IL12RB1 TNFRSF21 TNF PLA2G2A IL1R1 CSF3R PTPN11 LTB LEPR MYD88 IL15RA IL7 ITGA4 CD44 CCL7 TNFRSF1B CD38 PIM1 A2M IL2RA IRF1 IFNGR1 STAM2 CXCL11

Column: Table_3.XLSX-Table_3-1-Unnamed_7
Caption: in a previous study (Guo et al., 2018). All gene signatures are listed in **Supplementary Table 3**  Click here for additional data file
Genes (150): CANT1 TK2 AGO4 ERCC3 GPX4 NT5C UMPS ZWINT POLH NPR2 POLR2H POLR2J TYMS GSDME DCTN4 POLR2E RAD52 ERCC2 ELOA RAD51 PDE6G GTF2H1 GUK1 GTF2H5 FEN1 NME4 DGCR8 GTF2F1 BCAP31 NFX1 POLA1 POLR1D RFC3 RFC2 USP11 CETN2 RNMT POLB MPC2 POLL EDF1 SURF1 BOLA2 POLR2F POLA2 SAC3D1 TSG101 NELFCD HPRT1 SEC61A1 EIF1B POLD1 DAD1 SNAPC4 AK1 POLR3GL VPS37B BRF2 DUT ERCC1 RPA3 TAF9 PCNA GTF3C5 RFC5 SDCBP ELL VPS28 PNP SUPT5H PRIM1 GTF2B CDA SF3A3 GTF2A2 RRM2B GMPR2 CSTF3 STX3 ITPA NCBP2 SMAD5 SSRP1 TARBP2 RPA2 TAF6 POM121 NUDT9 LIG1 POLR2G NUDT21 CMPK2 ERCC4 CLP1 TAF12 BCAM AK3 AAAS REV3L ADRM1 RBX1 DDB1 POLR2D VPS37D ARL6IP1 NT5C3A ERCC5 CCNO ADA ADCY6 IMPDH2 POLR2I TAF13 MRPL40 COX17 NELFB POLR3C POLE4 HCLS1 RAE1 ALYREF MPG POLR2A POLD3 POLR1C SRSF6 PDE4B RFC4 UPF3B POLR1H NELFE POLD4 TMED2 POLR2K TAF10 XPC RALA NME3 ZNF707 GTF2H3 DGUOK NME1 TAF1C SUPT4H1 SNAPC5 POLR2C APRT ERCC8 DDB2 TP53

Column: Table_3.XLSX-Table_3-1-Unnamed_8
Caption: in a previous study (Guo et al., 2018). All gene signatures are listed in **Supplementary Table 3**  Click here for additional data file
Genes (199): PRP4K PRC1 SAP30 KIF22 H2BC12 RBM14 UCK2 PTTG1 CASP8AP2 RPA2 PRIM2 TOP2A MT2A MAPK14 SYNCRIP RPS6KA5 MEIS2 HSPA8 TROAP DR1 CCNT1 NOLC1 NUSAP1 MTF2 PDS5B CDC20 CCNA2 CUL3 CENPE SRSF1 HMMR POLQ MYBL2 CUL4A EWSR1 GSPT1 CTCF PRMT5 CDKN1B SQLE SLC7A1 NOTCH2 SLC7A5 KIF11 CCND1 AURKA MARCKS HMGB3 MCM5 LIG3 HMGN2 NEK2 KIF15 TPX2 H2AZ1 HMGA1 TOP1 KIF2C MAD2L1 CDC25B SLC12A2 MCM2 MCM3 EXO1 JPT1 RAD21 H2AX CDKN3 MKI67 G3BP1 CHEK1 STMN1 CENPA KIF23 RBL1 KMT5A FANCC STAG1 KNL1 PAFAH1B1 XPO1 HNRNPD CKS1B CDK1 H2AZ2 ODF2 KPNB1 ARID4A TLE3 ATRX DBF4 CDK4 UPF1 BRCA2 SNRPD1 TRA2B STIL BUB1 PLK1 CBX1 MNAT1 RASAL2 RAD23B UBE2S ESPL1 TTK EZH2 TMPO TACC3 HNRNPU GINS2 SMC2 NDC80 MCM6 KATNA1 FOXN3 SRSF10 SRSF2 NASP BUB3 CHMP1A E2F2 POLE RAD54L E2F3 DMD ATF5 CDC7 PLK4 CDC45 INCENP SLC38A1 NSD2 TFDP1 AMD1 EFNA5 SFPQ HUS1 BARD1 KPNA2 YTHDC1 HOXC10 BCL3 FBXO5 E2F4 CCNB2 CDC27 DKC1 CDC25A KIF5B CDC6 LBR CUL1 EGF CKS2 LMNB1 SMC1A CENPF SMARCC1 SMAD3 SUV39H1 TGFB1 HIF1A HIRA CDKN2C PBK KIF20B PURA POLA2 TENT4A MAP3K20 AURKB ILF3 CCNF CUL5 WRN TNPO2 MYC SS18 NUMA1 DDX39A BIRC5 ODC1 MEIS1 NUCLEOLIN RACGAP1 NUP50 DTYMK KIF4A CHAF1A SMC4 ABL1 UBE2C TRAIP NUP98 ORC6 ORC5 PML E2F1

Column: Table_3.XLSX-Table_3-1-Unnamed_9
Caption: in a previous study (Guo et al., 2018). All gene signatures are listed in **Supplementary Table 3**  Click here for additional data file
Genes (161): BCL2L11 FEZ1 BIRC3 ISG20 GSN IL1B KRT18 LUM XIAP JUN GSTM1 SAT1 IGF2R HMGB2 PSEN2 CASP4 RNASEL DPYD PLPPR4 TAP1 GCH1 DNAJC3 RARA CASP9 ROCK1 CD14 PLCB2 WEE1 GADD45B IL1A BAX IGFBP6 SOD2 LGALS3 CASP8 F2 PTK2 BNIP3L PPP2R5B CD44 BGN GNA15 CD38 HSPB1 CDKN1A ATF3 CDKN1B BTG2 DDIT3 EMP1 IL18 SATB1 TIMP1 TOP2A CTH SMAD7 SC5D CD2 MMP2 TIMP3 CASP7 MADD LMNA BCAP31 BCL2L10 IFNGR1 BMP2 PDGFRB ENO2 GUCY2D H1-0 RELA ANXA1 TIMP2 TGFBR3 GPX3 TSPO BRCA1 TGFB2 MCL1 BTG3 PPP3R1 CCNA1 FDXR IFNB1 CD69 LEF1 DNM1L CDK2 MGMT GADD45A BIK SQSTM1 PSEN1 DNAJA1 CLU CASP6 ERBB2 CCND2 BMF SPTAN1 GPX4 PDCD4 F2R IFITM3 ETF1 DCN IRF1 AIFM3 PRF1 EBP PAK1 HMOX1 FASLG CASP2 CAV1 CCND1 PLAT DAP ERBB3 NEDD9 ANKH TNFSF10 APP CASP3 GSR CFLAR BCL10 PMAIP1 EGR3 EREG PPT1 RHOT2 IL6 ADD1 TXNIP DIABLO TNFRSF12A DAP3 IER3 CDC25B FAS BCL2L2 RETSAT RHOB BID DFFA VDAC2 CTNNB1 CASP1 BCL2L1 AVPR1A SLC20A1 CYLD NEFH SOD1 TNF CREBBP GPX1 HGF PEA15

Column: Table_3.XLSX-Table_3-1-Unnamed_10
Caption: in a previous study (Guo et al., 2018). All gene signatures are listed in **Supplementary Table 3**  Click here for additional data file
Genes (32): FZD5 HEYL RBX1 SAP30 PPARD TCF7L2 FZD7 CUL1 PRKCA NOTCH2 APH1A NOTCH3 MAML2 WNT2 KAT2A CCND1 PSENEN PSEN2 HES1 ST3GAL6 ARRB1 NOTCH1 FZD1 LFNG JAG1 DLL1 DTX4 SKP1 WNT5A FBXW11 DTX2 DTX1

Column: Table_3.XLSX-Table_3-1-Unnamed_11
Caption: in a previous study (Guo et al., 2018). All gene signatures are listed in **Supplementary Table 3**  Click here for additional data file
Genes (199): NABP1 NKIRAS1 QDPR SORBS1 TOB1 HADH PIM3 ESYT1 CMPK1 SSPN SOD1 LPL BCL6 SLC1A5 SDHB DNAJB9 SPARCL1 VEGFB LIPE TKT SAMM50 CAVIN1 YWHAG TST GBE1 RETSAT UQCR11 ALDOA SLC5A6 MRAP FAH GPD2 RAB34 AIFM1 NDUFAB1 DHCR7 COQ5 STAT5A DBT GHITM IDH3A COQ9 APLP2 CYP4B1 TALDO1 ALDH2 CRAT RETN ACADM ESRRA C3 MGLL COL4A1 LIFR ACO2 TANK BCKDHA PLIN2 PDCD4 DGAT1 SLC27A1 SOWAHC RNF11 ITSN1 ARL4A FABP4 SUCLG1 GPAT4 MCCC1 ENPP2 PTGER3 JAGN1 CD151 MRPL15 SLC25A1 ADCY6 PREB UBQLN1 GRPEL1 GPX3 RMDN3 RREB1 PEMT ITGA7 REEP5 PPARG PPP1R15B APOE UCP2 MDH2 ABCA1 NDUFB7 DECR1 IDH1 CCNG2 CAT ACADS ME1 NMT1 CPT2 ECHS1 ANGPT1 ELOVL6 DRAM2 ELMOD3 ABCB8 DHRS7 ETFB CHCHD10 UQCRC1 MYLK SLC19A1 MAP4K3 UCK1 REEP6 DHRS7B COX8A COL15A1 ATP1B3 CAVIN2 CD36 PRDX3 PHYH ATL2 COQ3 IFNGR1 G3BP2 LAMA4 MGST3 MTCH2 SNCG LPCAT3 ACLY GPX4 ITIH5 EPHX2 FZD4 UQCR10 GPHN CHUK ADIPOR2 CS IMMT LEP AK2 DLAT DDT CDKN2C PFKL GADD45A CD302 CMBL PTCD3 AGPAT3 PEX14 ADIPOQ ECH1 ACOX1 ANGPTL4 HSPB8 PGM1 STOM DNAJC15 SLC66A3 COX6A1 ACAA2 SLC25A10 NDUFS3 ADIG ARAF LTC4S CIDEA HIBCH NDUFA5 SCP2 UBC GPAM MIGA2 PFKFB3 ACADL ATP5PO OMD SQOR ORM1 IDH3G CYC1 POR DLD PPM1B COX7B BAZ2A SCARB1 RTN3 SDHC RIOK3 PHLDB1 BCL2L13 UQCRQ SULT1A1

Column: Table_3.XLSX-Table_3-1-Table_3-1_The_hallmark_gene_list
Caption: in a previous study (Guo et al., 2018). All gene signatures are listed in **Supplementary Table 3**  Click here for additional data file
Genes (200): P2RY2 OPN3 SLC1A4 FARP1 CALB2 ABAT NADSYN1 SEC14L2 ZNF185 TOB1 GFRA1 CCND1 FHL2 OLFML3 CCN5 TFAP2C MUC1 ALDH3B1 SNX24 FKBP4 PLAAT3 RHOD RPS6KA2 MICB HES1 CELSR1 KCNK5 ENDOD1 PDZK1 BCL11B CD44 ADCY9 MINDY1 RAB31 SFN OVOL2 RARA TPBG GREB1 FASN TSKU ASB13 CA12 RET MYBL1 KDM4B ITPK1 PPIF MPPED2 TUBB2B AREG TJP3 TIAM1 MLPH SVIL PMAIP1 ABLIM1 HR NRIP1 SLC7A2 SIAH2 TFF3 NHERF1 ELF3 TIPARP SLC39A6 SOX3 WFS1 SULT2B1 MYC RBBP8 SLC26A2 THSD4 IGF1R KLF10 CLIC3 KRT8 MYOF DYNLT3 IGFBP4 TTC39A RETREG1 SLC27A2 AQP3 NBL1 DLC1 KAZN MYBBP1A FCMR MSMB REEP1 PODXL IL17RB PDLIM3 ELF1 UGCG FLNB CISH ADCY1 ISG20L2 ARL3 CALCR KCNK15 TMEM164 EGR3 B4GALT1 ESRP2 INPP5F AKAP1 FDFT1 SLC7A5 AFF1 WWC1 XBP1 RAPGEFL1 CLDN7 TGM2 SYNGR1 IL6ST SEMA3B TFF1 OLFM1 SCNN1A PEX11A AR ELOVL2 ELOVL5 GAB2 MED13L RASGRP1 MAPT KLK10 ABHD2 NPY1R DEPTOR NCOR2 KLF4 LAD1 MED24 GJA1 SYBU MYB DHRS3 FKBP5 CHPT1 PRSS23 DHCR7 EEIG1 DHRS2 JAK2 RRP12 KRT18 KRT19 FRK UNC119 LRIG1 CYP26B1 SLC16A1 SLC24A3 INHBB ANXA9 SCARB1 CXCL12 PTGES MREG SLC22A5 STC2 TGIF2 TBC1D30 AMFR KRT15 NXT1 PAPSS2 CANT1 CELSR2 TPD52L1 SLC37A1 BAG1 BHLHE40 RHOBTB3 HSPB8 TMPRSS3 SYT12 SLC1A1 FOS ADD3 SLC19A2 SLC2A1 BCL2 BLVRB CBFA2T3 FOXC1 SH3BP5 MAST4 NAV2 RAB17 KRT13 ABCA3 PGR GLA

Column: Table_3.XLSX-Table_3-1-Unnamed_13
Caption: in a previous study (Guo et al., 2018). All gene signatures are listed in **Supplementary Table 3**  Click here for additional data file
Genes (200): TPBG PERP CXCL12 RNASEH2A OLFM1 GJB3 PDLIM3 GPER1 FGFR3 CELSR2 IL6ST DHRS2 ALDH3A2 HSPA4L SCUBE2 ST6GALNAC2 MDK ASS1 SOX3 TOB1 NRIP1 MYOF ANXA9 OPN3 ACOX2 CHST8 TOP2A AREG PPIF TPD52L1 SLC26A2 PAPSS2 BTG3 ZFP36 CXCL14 SLC7A5 KCNK5 RAB31 CHPT1 JAK1 KLK11 AMFR SERPINA3 DHCR7 PRLR ABCA3 EEIG1 TNNC1 LLGL2 TFF1 SERPINA5 IL17RB IGFBP4 SLC16A1 TJP3 CKB IMPA2 RET TIAM1 BATF SNX10 TFAP2C CCN5 DNAJC1 ASCL1 UGDH DLG5 ST14 CDC20 COX6C FLNB MICB LTF FRK SIAH2 KRT13 TSPAN13 KIF20A CYP26B1 EMP2 FARP1 NHERF1 CAV1 SORD PTPN6 DNAJC12 CA12 PLAAT3 FOXC1 TFF3 SCARB1 RBBP8 DYNLT3 FDFT1 PLAC1 SFN CISH TMPRSS3 CACNA2D2 PDCD4 NMU GFUS ELOVL5 ATP2B4 SCNN1A DCXR ALDH3B1 CD44 KRT19 MYB LAMC2 TFPI2 MAPK13 GALE SLC29A1 CLIC3 ABHD2 GINS2 S100A9 CA2 PGR BLVRB STIL UNC13B PRSS23 WFS1 SLC1A4 RABEP1 ARL3 KLK10 OVOL2 PTGER3 CALCR ISG20 ADD3 SLC22A5 ETFB GLA BCL2 ITPK1 XRCC3 SULT2B1 NPY1R NAB2 HPRT1 SERPINA1 JAK2 XBP1 TPSAB1 PCP4 CPE HMGCS2 AFF1 MOCS2 MAPT FABP5 CD9 NCOR2 GAL HSPB8 MEST SGK1 HR TRIM29 TH TST BAG1 RAPGEFL1 FOS FKBP5 PKP3 RPS6KA2 PLK4 HOMER2 METTL3 NBL1 SEMA3B KLF4 SLC2A8 PTGES CDC6 FKBP4 CCND1 SLC27A2 LSR CCNA1 CYP4F11 DUSP2 SLC24A3 PRKAR2B PLXNB1 NXT1 LARGE1 EGR3 AGR2 PDZK1 CDH1 IDH2 ID2 IGSF1

Column: Table_3.XLSX-Table_3-1-Unnamed_14
Caption: in a previous study (Guo et al., 2018). All gene signatures are listed in **Supplementary Table 3**  Click here for additional data file
Genes (100): DHCR24 GUCY1A1 ELOVL5 B4GALT1 PTPN21 KRT8 TMEM50A AKAP12 HMGCS1 NDRG1 XRCC6 SAT1 SCD ITGAV ABCC4 ZBTB10 ZMIZ1 APPBP2 KRT19 SELENOP PDLIM5 TNFAIP8 ACTN1 MYL12A INPP4B SRF BMPR1B PIAS1 PMEPA1 CCND1 PTK2B MAF GNAI3 AZGP1 ELL2 ARID5B LMAN1 TMPRSS2 PGM3 SORD AKT1 FKBP5 ACSL3 CCND3 SPDEF DNAJB9 ELK4 H1-0 CDK6 ADRM1 RRP12 NGLY1 SEC24D CENPN IQGAP2 TSC22D1 TPD52 ALDH1A3 GSR ABHD2 HERC3 DBI NKX3-1 UBE2J1 XRCC5 SGK1 INSIG1 KLK2 HPGD RPS6KA3 SLC26A2 MERTK STK39 SRP19 VAPA CAMKK2 IDI1 SMS MAP7 FADS1 GPD1L NCOA4 MAK RAB4A KLK3 PA2G4 HSD17B14 ADAMTS1 SLC38A2 HMGCR UAP1 B2M ANKH CDC14B LIFR PLPP1 HOMER2 UBE2I SPCS3 STEAP4

Column: Table_3.XLSX-Table_3-1-Unnamed_15
Caption: in a previous study (Guo et al., 2018). All gene signatures are listed in **Supplementary Table 3**  Click here for additional data file
Genes (200): VIPR1 HDAC5 SGCA SH3BGR MB RIT1 NOS1 MEF2C TPM2 MYH3 MYL2 HRC PRNP MYL4 FKBP1B OCEL1 MYH11 ERBB3 SGCD PC EPHB3 PYGM CACNA1H TNNT1 GSN MYF6 PGAM2 CASQ2 TSC2 MYBPH DTNA CKMT2 GPX3 ENO3 GABARAPL2 MAPRE3 FST PFKM TNNT2 MAPK12 TNNC1 SPARC ACSL1 ITGA7 MYL11 CTF1 GAA PKIA CHRNG COL3A1 KLF5 ATP6AP1 AK1 CHRNB1 ITGB5 CASQ1 MYL3 DENND2B BIN1 AKT2 STC2 SLN WWTR1 CFD GJA5 CHRNA1 BHLHE40 MYH8 GADD45B PTP4A3 PPFIA4 MYH7 NQO1 CACNG1 DES COX6A2 KIFC3 SVIL MYOM2 CD36 ACTC1 MYL6B CDH13 BDKRB2 MYH1 SCHIP1 ACTN3 HBEGF SYNGR2 MYH9 CDKN1A PVALB AGL COX7A1 SOD3 ADAM12 DMD IGFBP3 SSPN FOXO4 CRYAB LDB3 PDE4DIP TPD52L1 LARGE1 MYOZ1 MYL7 PTGIS NAV2 SPDEF PSEN2 PLXNB2 ABLIM1 SIRT2 TCAP CAMK2B MYL1 ADCY9 TEAD4 LPIN1 NCAM1 CRAT IGFBP7 MYH4 MYLK ITGB4 MEF2D MEF2A APP SH2B1 MYOM1 ANKRD2 ACTN2 ATP2A1 CSRP3 TGFB1 SORBS1 FHL1 CNN3 AEBP1 REEP1 TNNI1 SMTN SPHK1 PICK1 TAGLN AGRN DMPK COL15A1 SCD COL6A3 COL4A2 HSPB8 RB1 COL6A2 EFS CAV3 DAPK2 KCNH1 APOD TNNC2 EIF4A2 IGF1 GNAO1 HSPB2 LSP1 TNNI2 TNNT3 NOTCH1 FGF2 MYO1C ITGB1 BAG1 CLU SORBS3 MYBPC3 FABP3 IFRD1 SGCG FLII SPEG RYR1 PPP1R3C SLC6A8 FDPS COL1A1 KCNH2 ACTA1 MRAS FXYD1 MYH2 SPTAN1 CKM TPM3 APLNR ACHE MYOG PDLIM7 CKB LAMA2

Column: Table_3.XLSX-Table_3-1-Unnamed_16
Caption: in a previous study (Guo et al., 2018). All gene signatures are listed in **Supplementary Table 3**  Click here for additional data file
Genes (96): BNIP3 SEC31A RAB14 STX16 RER1 ARFGAP3 TSG101 GBF1 ZW10 ATP7A COPB1 COG2 ATP6V1H CD63 YIPF6 CLTA COPE TOM1L1 RAB2A ADAM10 IGF2R STAM RAB9A SCAMP3 RPS6KA3 CLN5 SSPN VAMP3 STX12 VAMP4 ARF1 COPB2 VPS4B BET1 DST SCAMP1 LAMP2 ANP32E CAV2 KIF1B ARFGEF1 CLTC AP1G1 VAMP7 ARFGEF2 MAPK1 STX7 SEC22B DOP1A ERGIC3 SGMS1 SCRN1 EGFR KRT18 USO1 TMED10 TSPAN8 ICA1 CTSC TMED2 SH3GL2 AP2B1 TPD52 NAPG MON2 AP3S1 NAPA M6PR DNM1L CLCN3 AP3B1 YKT6 ATP1A1 SEC24D SNAP23 RAB22A RAB5A SNX2 ARCN1 ARFIP1 PPT1 GNAS GALC ABCA1 AP2S1 SOD1 AP2M1 GOSR2 OCRL ATP6V1B1 GLA VPS45 LMAN1 GOLGA4 PAM TMX1

Column: Table_3.XLSX-Table_3-1-Unnamed_17
Caption: in a previous study (Guo et al., 2018). All gene signatures are listed in **Supplementary Table 3**  Click here for additional data file
Genes (97): ELF1 IL4R EIF2AK2 EPSTI1 MVB12A GBP4 SELL IFI35 PSMB8 TAP1 ISG20 OGFR MOV10 IFI27 LPAR6 IRF2 UBA7 LGALS3BP IFI44 IFITM1 PSMB9 SP110 PNPT1 NMI TENT5A NUB1 PARP12 IL7 DHX58 TRIM21 ADAR RSAD2 PARP9 OASL IRF7 GBP2 TXNIP ISG15 IFIT3 USP18 MX1 B2M IFIT2 PROCR CXCL10 STAT2 CMPK2 PARP14 OAS1 BATF2 NCOA7 HLA-C IRF1 SLC25A28 IFITM2 TRIM5 CMTR1 TRAFD1 PSME1 C1S DDX60 CASP1 LY6E GMPR TRIM25 HELZ2 TRIM14 BST2 IRF9 UBE2L6 WARS1 CXCL11 IFI30 RTP4 PSMA3 CSF1 RIPK2 PSME2 CASP8 CD47 IFI44L TMEM140 CNP LAP3 TDRD7 IFITM3 TRIM26 CCRL2 LAMP3 PLSCR1 CD74 IL15 RNF31 SAMD9L IFIH1 SAMD9 HERC6

Column: Table_3.XLSX-Table_3-1-Unnamed_18
Caption: in a previous study (Guo et al., 2018). All gene signatures are listed in **Supplementary Table 3**  Click here for additional data file
Genes (200): IFI44L PML CCL5 TXNIP PSME1 OAS2 SAMHD1 PLA2G4A PSMB10 ZNFX1 XAF1 ISG15 CSF2RB IFI44 IL10RA CIITA RAPGEF6 NFKBIA GCH1 CD74 CASP7 NMI SERPING1 HLA-DMA FGL2 TNFAIP3 RNF31 NFKB1 SELP TOR1B CMTR1 HLA-DQA1 CMPK2 ZBP1 RIGI ISOC1 CD40 PTPN2 SOCS3 P2RY14 RIPK2 PIM1 ADAR HLA-G OGFR GBP6 IFIT2 TNFAIP6 BTG1 HLA-A SSPN TRAFD1 ST3GAL5 HLA-B OAS3 IFI30 NOD1 MARCHF1 CXCL11 CDKN1A PSMB8 NAMPT TAPBP ST8SIA4 PSMA2 IRF2 STAT3 FPR1 IRF8 DDX60 CXCL10 TNFSF10 SAMD9L SRI TDRD7 GZMA CD69 SPPL2A CASP4 TRIM21 LY6E XCL1 CASP8 MT2A CD86 CASP3 TRIM25 CCL7 AUTS2 WARS1 SLAMF7 NCOA3 SLC25A28 UPP1 PARP14 IRF1 CD274 IFITM2 B2M IL4R PNPT1 KLRK1 RNF213 TMT1B PDE4B BST2 IRF9 USP18 VAMP5 IL6 MYD88 EPSTI1 CXCL9 LYSMD2 CFH IFI35 ISG20 CASP1 PSMB2 IL7 C1R LAP3 PSME2 IL15 FAS TNFAIP2 PFKP IRF5 FCGR1A C1S IDO1 TAP1 RIPK1 IRF4 LATS2 LGALS3BP CMKLR1 PTPN1 PTPN6 MVP HIF1A PARP12 IFIT1 CCL2 RBCK1 HERC6 SP110 GBP4 TRIM26 PSMB9 SECTM1 VCAM1 PNP PLSCR1 SOCS1 IFI27 RSAD2 HLA-DRB1 STAT1 IL18BP ARID5B TRIM14 BPGM HELZ2 JAK2 IRF7 STAT4 SOD2 ICAM1 IFIT3 UBE2L6 GPR18 PTGS2 OASL ITGB7 EIF2AK2 IL2RB CFB LCP2 MTHFD2 IFIH1 IFNAR2 EIF4E3 BANK1 APOL6 PSMA3 IL15RA DHX58 RTP4 STAT2 NUP93 BATF2 MX2 NLRC5 PELI1 MX1 IFITM3 CD38 VAMP8 ARL4A

Column: Table_3.XLSX-Table_3-1-Unnamed_19
Caption: in a previous study (Guo et al., 2018). All gene signatures are listed in **Supplementary Table 3**  Click here for additional data file
Genes (200): EPB41L2 CDSN NEXN AMIGO1 CDH6 IRS1 NECTIN4 ADRA1B CDH1 SRC VASP THBS3 SLC30A3 MYL12B DSC1 TSC1 ACTA1 LAMB3 KCNH2 CADM3 EGFR CRB3 FSCN1 ITGB4 BMP1 PECAM1 RAC2 PTPRC NRAP NHERF4 PLCG1 MSN VCAN SGCE CLDN5 PCDH1 RRAS RSU1 CD276 SLIT2 NECTIN3 MAP3K20 CRAT PPP2R2C CLDN9 CLDN11 HADH MADCAM1 CLDN4 NECTIN2 PIK3R3 CLDN8 ADAM15 SHC1 TGFBI TIAL1 MDK SDC3 IKBKG PTEN MPZL1 SIRPA B4GALT1 ITGA2 STX4 PBX2 NLGN2 FYB1 LAMA3 SYMPK MAPK11 AMIGO2 COL16A1 CAP1 CDH11 COL17A1 GRB7 BAIAP2 SORBS3 MVD PTK2 CNTN1 FBN1 ACTN4 ACTC1 CDK8 PALS1 MAPK13 DMP1 CTNND1 ARHGEF6 TJP1 CLDN18 AMH NLGN3 MAPK14 NF1 ACTN3 CLDN19 LIMA1 CDH8 CADM2 TSPAN4 ALOX15B MMP2 NF2 MAP4K2 ITGB1 CTNNA1 INPPL1 CX3CL1 NEGR1 WNK4 JUP CD209 MYL9 MPZL2 PFN1 KRT31 CNN2 CD99 RASA1 NRTN HRAS ACTN2 CDH3 SHROOM2 DLG1 MYH9 YWHAH ACTB ACTG1 VCAM1 GTF2F1 TRO GNAI1 ICAM1 SPEG DHX16 FLNC GNAI2 CALB2 AKT2 NECTIN1 WASL ITGA3 ARPC2 CD34 NRXN2 VCL PARD6G ICAM5 DSC3 ITGA10 CLDN14 CD274 ATP1A3 INSIG1 PKD1 NFASC ADAM9 ICAM2 ADAM23 EXOC4 RHOF VWF SKAP2 TUBG1 SYK ICAM4 PIK3CB COL9A1 PARVA CLDN7 EVL GAMT AKT3 CDH15 THY1 ZYX LAYN TAOK2 LAMC2 VAV2 ACTG2 LDLRAP1 ACTN1 CDH4 MMP9 TRAF1 JAM3 CERCAM ITGA9 CD86 MYH10 CLDN6 ADAMTS5 TNFRSF11B CLDN15 TMEM8B

Column: Table_3.XLSX-Table_3-1-Unnamed_20
Caption: in a previous study (Guo et al., 2018). All gene signatures are listed in **Supplementary Table 3**  Click here for additional data file
Genes (44): GSTM3 SULF2 IL2RG RTN4RL1 MDGA1 ADAM10 LYN SLC2A4 BRCA1 CRYBG1 THY1 SCUBE1 SLC34A3 GHRL CD160 B4GALT1 GAS1 EPHB4 ATP6V0A4 MAL PCSK9 IL2RB EFNA5 LYPD3 PKHD1 ATP8B1 CX3CL1 AKAP7 SHROOM2 GATA3 RHCG HSPB1 FLOT2 PLAUR NCOA6 APP CROCC AFAP1L2 SRPX DCBLD2 TMEM8B SLC22A12 ADIPOR2 NTNG1

Column: Table_3.XLSX-Table_3-1-Unnamed_21
Caption: in a previous study (Guo et al., 2018). All gene signatures are listed in **Supplementary Table 3**  Click here for additional data file
Genes (36): PTCH1 NKX6-1 PML NRP2 ETS2 HEY1 NRCAM TLE1 LDB1 SHH RTN1 VEGFA TLE3 ADGRG1 CDK5R1 HEY2 GLI1 PLG AMOT OPHN1 SCG2 NRP1 RASA1 MYH9 DPYSL2 ACHE CELSR1 SLIT1 VLDLR CDK6 NF1 L1CAM CNTFR CRMP1 UNC5C THY1

Column: Table_3.XLSX-Table_3-1-Unnamed_22
Caption: in a previous study (Guo et al., 2018). All gene signatures are listed in **Supplementary Table 3**  Click here for additional data file
Genes (200): KIF2A CALM1 TMPRSS6 DUSP5 CASP10 S100A12 CTSO LAMP2 SH2B3 DUSP6 TFPI2 PRSS3 PPP4C CCL5 PDGFB CD46 MSRB1 LRP1 ZEB1 SPOCK2 KCNIP2 DOCK10 SERPINB2 MMP14 HSPA5 KCNIP3 PLEK CD40LG GRB2 GMFB CBLB ITGAM CPM CTSH CASP7 USP14 DPP4 ITIH1 JAK2 RASGRP1 RBSN PLAT KLKB1 C9 PRKCD F7 APOBEC3G GZMA DOCK9 RHOG HSPA1A C1R PIK3CG MMP13 PLA2G7 LGALS3 CPQ CSRP1 DGKH CTSS F8 PCLO F3 FYN MMP15 CASP3 COL4A2 F5 STX4 FCN1 PLSCR1 GNGT2 PIK3R5 CDH13 GZMB F2 ANXA5 CDK5R1 CR2 GCA FDX1 CD55 PSMB9 CTSB XPNPEP1 IRF7 GNB4 PDP1 C1QC TIMP2 CP KYNU PIM1 LCK PLAUR LYN ACTN2 CLU F10 C4BPB ATOX1 USP8 VCPIP1 OLR1 APOBEC3F CD36 LTA4H PCSK9 SRC SERPINC1 GNAI3 MMP12 PPP2CB WAS LIPA GNG2 C1S C1QA L3MBTL4 RAF1 CEBPB PRCP ZFPM2 SCG3 FN1 SERPINE1 IRF1 CR1 CTSD MMP8 LGMN CASP5 APOA4 LTF PLG AKAP10 HPCAL4 USP15 MAFF LCP2 SERPINA1 PHEX GP9 S100A13 ERAP2 PFN1 CASP1 IRF2 IL6 ADRA2B RNF4 CASP9 CALM3 MT3 RABIF CTSL PIK3CA DOCK4 GNAI2 CTSV GZMK PRDM4 KLK1 SERPING1 FCER1G GNB2 RCE1 EHD1 TNFAIP3 DYRK2 CDA ME1 APOC1 HNF4A GP1BA BRPF3 TIMP1 GATA3 NOTCH4 C3 CASP4 S100A9 CD59 GPD2 ADAM9 PRSS36 PSEN1 CFH PREP PLA2G4A DGKG SIRT6 USP16 CTSC LAP3 CXCL1 CFB ANG C2 CA2

Column: Table_3.XLSX-Table_3-1-Unnamed_23
Caption: in a previous study (Guo et al., 2018). All gene signatures are listed in **Supplementary Table 3**  Click here for additional data file
Genes (113): STC2 GEMIN4 CNOT6 EIF4E KDELR3 CEBPB DCP1A SPCS1 RRP9 EIF4A2 EIF4A1 EXOC2 ERN1 DCP2 TARS1 FUS MTREX EIF4A3 CALR KIF5B NOLC1 ALDH18A1 WFS1 CNOT4 ATP6V0D1 DDIT4 FKBP14 CKS1B CNOT2 EIF4EBP1 EXOSC2 SLC1A4 SSR1 EDEM1 YIF1A EIF2S1 PARN NHP2 HSPA5 POP4 NOP14 SLC7A5 DCTN1 EXOSC10 KHSRP DKC1 SRPRB LSM4 SKIC3 HERPUD1 EXOSC9 EXOSC5 SPCS3 IARS1 NFYB XPOT IGFBP1 SEC11A ATF6 XBP1 SLC30A5 TUBB2A WIPI1 EIF2AK3 ATF3 ERO1A DNAJC3 NABP1 TATDN2 EXOSC1 VEGFA LSM1 MTHFD2 NPM1 NOP56 IFIT1 ASNS PSAT1 TSPYL2 ARFGAP1 DDX10 BANF1 EIF4G1 CCL2 RPS14 IMP3 DNAJB9 SDAD1 HSPA9 CXXC1 SERP1 ZBTB17 CHAC1 HYOU1 PDIA6 NFYA GOSR2 PDIA5 PREB PAIP1 BAG3 DNAJA4 SRPRA SEC31A EEF2 YWHAZ CEBPG H2AX ATF4 SHC1 EDC4 HSP90B1 EXOSC4

Column: Table_3.XLSX-Table_3-1-Unnamed_24
Caption: in a previous study (Guo et al., 2018). All gene signatures are listed in **Supplementary Table 3**  Click here for additional data file
Genes (104): CFL1 CSNK2B MAP2K3 AKT1 PIKFYVE TSC2 NGF PTEN CAB39 PLA2G12A ACTR3 LCK ADCY2 RPS6KA1 RAC1 HSP90B1 CLTC PRKAG1 MAP3K7 EIF4E AP2M1 NFKBIB MAPK8 GRK2 DDIT3 HRAS ATF1 YWHAB MKNK1 SLA TBK1 PPP2R1B ECSIT RIPK1 TRIB3 NCK1 SMAD2 CDK4 ARF1 PIK3R3 RPTOR MAPK9 FGF22 DUSP3 CAB39L MAPK10 RAF1 GSK3B AKT1S1 GRB2 RPS6KA3 PRKCB MAPK1 SQSTM1 ITPR2 PRKAR2A CDK1 CDKN1A MAPKAP1 CAMK4 PAK4 CDK2 CXCR4 E2F1 DAPP1 TNFRSF1A UBE2D3 PTPN11 SLC2A1 PPP1CA ACACA IL4 PFN1 SFN NOD1 ARHGDIA PLCB1 UBE2N STAT2 GNA14 FASLG THEM4 TIAM1 PDK1 GNGT1 ACTR2 TRAF2 MKNK2 VAV3 MAP2K6 FGF17 CALR ARPC3 PRKAA2 EGFR FGF6 MYD88 PIN1 CDKN1B RIT1 RALB PLCG1 IL2RG PITX2

Column: Table_3.XLSX-Table_3-1-Unnamed_25
Caption: in a previous study (Guo et al., 2018). All gene signatures are listed in **Supplementary Table 3**  Click here for additional data file
Genes (200): PIK3R3 ABCF2 HSP90B1 ARPC5L SLC1A4 SKAP2 PSMA4 CANX HK2 BTG2 ATP6V1D ATP2A2 EGLN3 TXNRD1 IDI1 ACSL3 PSMD14 UBE2D3 PFKL CTSC BCAT1 CXCR4 RRM2 ACLY HPRT1 STC1 YKT6 SLC7A11 RRP9 PSMG1 GOT1 SHMT2 SLC6A6 ENO1 TFRC MLLT11 UNG TRIB3 SORD GMPS HSPA9 BHLHE40 LDLR CFP ADD3 FKBP2 SERP1 IFI30 STARD4 TCEA1 PSME3 PGM1 ATP5MC1 QDPR DDIT3 AURKA EDEM1 MTHFD2L CACYBP PSMC2 GLA PDAP1 ACACA PSMA3 SQSTM1 XBP1 GTF2H1 UCHL5 M6PR TUBG1 PSMC4 PHGDH EBP CALR PPIA UFM1 RDH11 VLDLR ELOVL5 DAPP1 TES G6PD SDF2L1 HSPD1 MCM2 SCD NMT1 DHCR24 PSAT1 NFKBIB GSR MAP2K3 RAB1A LDHA CORO1A PNP FADS2 NIBAN1 EPRS1 PDK1 PITPNB STIP1 GGA2 TBK1 HSPA5 RIT1 PSPH SERPINH1 CDC25A SLA TOMM40 SLC2A3 USO1 WARS1 NFIL3 DDIT4 NUP205 DHCR7 GAPDH TM7SF2 PSMB5 ALDOA NUPR1 HSPA4 PLK1 POLR3G ME1 SSR1 PPA1 IMMT SEC11A PRDX1 SLC37A4 CD9 PPP1R15A IGFBP5 SQLE TUBA4A ASNS ADIPOR2 DDX39A PSMC6 ITGB2 SC5D PGK1 SYTL2 NAMPT MCM4 CCNF AK4 PNO1 MTHFD2 SLC1A5 HMGCS1 PLOD2 NHERF1 HMBS CYB5B FADS1 CYP51A1 PSMD13 GCLC ERO1A ACTR2 DHFR BUB1 HMGCR NFYC SLC2A1 GLRX GSK3B COPS5 GBE1 EEF1E1 FDXR CDKN1A LTA4H HSPE1 IDH1 CCNG1 RPA1 ELOVL6 NUFIP1 RPN1 SLC7A5 IFRD1 CCT6A P4HA1 GPI ETF1 EIF2S2 ACTR3 INSIG1 CTH SRD5A1 LGMN PSMD12 TMEM97 TPI1 FGL2

Column: Table_3.XLSX-Table_3-1-Unnamed_26
Caption: in a previous study (Guo et al., 2018). All gene signatures are listed in **Supplementary Table 3**  Click here for additional data file
Genes (200): MCM5 DSCC1 PSIP1 ORC2 LBR ANP32E ASF1A H2AX SMC4 RAN MELK RNASEH2A PCNA JPT1 NOLC1 CCNE1 AURKA HMGB2 CDC20 UBR7 CDC25B GINS1 MKI67 ZW10 NUDT21 SPC24 TFRC DLGAP5 TUBB LIG1 UNG WEE1 AURKB SLBP UBE2T POLD2 PRKDC E2F8 KIF18B SMC6 RPA1 RFC2 STMN1 DONSON CDKN3 XRCC6 BRCA2 TIMELESS TUBG1 HNRNPD CENPE POLD3 TCF19 DCTPP1 MCM3 ASF1B CCP110 PMS2 SRSF1 CHEK1 RAD1 BIRC5 TRIP13 PRDX4 CDCA3 HMMR PLK1 UBE2S ESPL1 PLK4 MYC CCNB2 PDS5B MMS22L PAN2 PA2G4 CIT H2AZ1 HMGA1 RAD51AP1 NCAPD2 RRM2 PRIM2 POLD1 CDKN2A MTHFD2 SPAG5 USP1 KIF22 MAD2L1 CKS1B RPA3 BUB1B DDX39A TACC3 RAD21 CDKN1A NAP1L1 KIF4A CDK4 TRA2B TK1 TOP2A HELLS DEPDC1 ORC6 RAD51C PTTG1 PNN NUP153 CDC25A LYAR WDR90 NME1 SRSF2 RFC1 SUV39H1 CBX5 CSE1L TMPO EXOSC8 CDKN2C RAD50 DIAPH3 CDCA8 MCM6 SSRP1 MCM7 PSMC3IP KPNA2 EZH2 CTCF GINS3 SMC1A POLE CKS2 CDKN1B TIPIN NAA38 PPM1D SPC25 CHEK2 PPP1R8 BRCA1 SYNCRIP HMGB3 ING3 ILF3 RANBP1 MLH1 DEK CTPS1 NBN BARD1 SNRPB MSH2 EIF2S1 DCK AK2 STAG1 DUT EED NOP56 MCM2 CENPM RPA2 TP53 MYBL2 HUS1 MRE11 XPO1 NUP107 KIF2C DCLRE1B GINS4 CDK1 DNMT1 GSPT1 SMC3 RBBP7 BRMS1L CNOT9 PRPS1 ATAD2 RACGAP1 POLE4 PHF5A IPO7 LMNB1 MCM4 NASP POLA2 RFC3 FASTKD4 POP7 NUP205 SHMT1 MXD3 LUC7L3 PAICS

Column: Table_3.XLSX-Table_3-1-Unnamed_27
Caption: in a previous study (Guo et al., 2018). All gene signatures are listed in **Supplementary Table 3**  Click here for additional data file
Genes (200): IMPDH2 PSMD7 NHP2 LDHA EIF3D RNPS1 HNRNPR NOLC1 PA2G4 H2AZ1 CBX3 EXOSC7 PRDX3 SRSF3 CCT4 TUFM RPL6 YWHAE RPL14 MYC PSMB3 DHX15 TCP1 EPRS1 FBL SRSF7 XPO1 DEK SRSF1 PRDX4 ACP1 SSB IFRD1 SF3A1 GLO1 PSMB2 COPS5 UBA2 KPNA2 RPS6 MRPL23 SLC25A3 NME1 CSTF2 ORC2 CLNS1A NCBP2 PSMA1 MCM6 TFDP1 EIF1AX MCM4 SMARCC1 PSMA7 ODC1 HNRNPA3 PSMA6 ABCE1 CCT3 SF3B3 RPL34 NPM1 POLE3 TXNL4A EIF4H PABPC4 LSM7 CDK2 SYNCRIP HNRNPD G3BP1 HSPD1 PSMC4 HNRNPA1 NDUFAB1 TOMM70 USP1 COX5A RPS10 HSP90AB1 SNRPA STARD7 PSMA4 MRPL9 PCNA HNRNPA2B1 SNRPA1 ETF1 SRSF2 ILF2 TYMS PSMC6 PABPC1 TRA2B DDX21 EIF4G2 HNRNPU RPLP0 VDAC3 LSM2 PPM1G PSMD3 RPL22 HDAC2 HDGF PSMD1 PGK1 GOT2 PSMA2 HNRNPC RUVBL2 EEF1B2 CAD CCT5 EIF2S2 CDC45 HDDC2 SERBP1 RAD23B SNRPB2 PSMD8 PHB1 VDAC1 RPS5 CCT2 U2AF1 RAN DUT TRIM28 XPOT CCT7 EIF3B PHB2 MCM7 UBE2E1 KPNB1 HPRT1 MCM5 PRPF31 UBE2L3 SNRPD1 CANX MRPS18B TARDBP RSL1D1 SRM PWP1 CTPS1 CDC20 RRM1 IARS1 RPL18 AP3S1 SNRPD2 RANBP1 YWHAQ GNL3 EIF4A1 EIF4E SRPK1 GSPT1 ERH XRCC6 RFC4 POLD2 APEX1 PRPS2 EIF3J NAP1L1 PTGES3 RACK1 SET DDX18 MCM2 RPS2 NOP16 SNRPG AIMP2 PPIA BUB3 HSPE1 NCBP1 CYC1 MAD2L1 CUL1 PSMD14 PCBP1 RPS3 SNRPD3 CNBP CDK4 EIF2S1 SSBP1 C1QBP CCNA2 RRP9 KARS1 FAM120A VBP1 NOP56

Column: Table_3.XLSX-Table_3-1-Unnamed_28
Caption: in a previous study (Guo et al., 2018). All gene signatures are listed in **Supplementary Table 3**  Click here for additional data file
Genes (58): IMP4 PPAN WDR74 SRM NOP56 PES1 SLC19A1 RRP9 CDK4 UTP20 PLK4 SORD RRP12 MYC RCL1 MCM4 GRWD1 IPO4 DCTPP1 SUPV3L1 WDR43 NDUFAF4 TFB2M BYSL HSPE1 NOP2 HK2 MYBBP1A FARSA MAP3K6 GNL3 UNG MRTO4 DDX18 PA2G4 NOLC1 NPM1 AIMP2 DUSP2 MPHOSPH10 CBX3 HSPD1 RABEPK NIP7 PPRC1 PRMT3 EXOSC5 MCM5 LAS1L TCOF1 PUS1 TMEM97 FASTKD4 PHB1 SLC29A2 NOC4L NOP16 PLK1

Column: Table_3.XLSX-Table_3-1-Unnamed_29
Caption: in a previous study (Guo et al., 2018). All gene signatures are listed in **Supplementary Table 3**  Click here for additional data file
Genes (200): DST CAP2 GJA1 ITGB5 AREG SFRP1 SGCD CDH11 FLNA TNFAIP3 TPM2 LOX SLC6A8 PCOLCE DCN IL6 COL4A1 COL5A2 CDH2 COL5A3 SPP1 BMP1 FBLN1 FBN1 MYLK VEGFC LRP1 SGCG TIMP1 ABI3BP SFRP4 CD44 PPIB LOXL1 VCAN QSOX1 THBS2 HTRA1 TPM1 ACTA2 DPYSL3 FZD8 CRLF1 FAP IGFBP4 BGN TGFB1 PLOD1 TGM2 PTX3 THBS1 LAMC1 EFEMP2 ENO2 WNT5A SLIT3 TGFBI MXRA5 CALU LAMA3 ELN SAT1 GREM1 LAMC2 SERPINH1 EMP3 GADD45B ECM2 GADD45A NT5E SPARC MMP1 CD59 VEGFA DKK1 MMP3 PRSS2 CDH6 RHOB IGFBP3 FMOD EDIL3 TNC COL16A1 ITGA5 PDGFRB FUCA1 GPC1 CCN1 IL15 MATN2 GAS1 MAGEE1 ITGAV CALD1 FERMT2 COLGALT1 VCAM1 SERPINE1 P3H1 NOTCH2 PLOD2 ADAM12 FSTL3 FN1 PCOLCE2 FBLN2 BASP1 COL6A2 SERPINE2 ECM1 MCM7 COL12A1 SGCB GEM LRRC15 CADM1 IGFBP2 OXTR LOXL2 MSX1 TPM4 CAPG ITGA2 GPX7 THY1 COMP FSTL1 FGF2 MFAP5 LAMA2 TIMP3 PMP22 COL3A1 SNAI2 VIM TNFRSF11B COL5A1 NID2 ITGB1 BDNF SNTB1 COL4A2 SPOCK1 SLIT2 APLP1 ID2 ITGB3 GLIPR1 PMEPA1 WIPF1 PLOD3 COL7A1 CXCL1 TNFRSF12A CXCL12 COL8A2 MMP2 CTHRC1 TGFBR3 PFN2 NNMT SDC1 MMP14 CXCL8 MYL9 TAGLN INHBA DAB2 FBN2 JUN NTM MGP MEST TFPI2 RGS4 CXCL6 COL1A1 LGALS1 COPA FOXC2 LAMA1 SCG2 CCN2 PDLIM4 COL1A2 MATN3 ANPEP PVR SDC4 PRRX1 FAS FBLN5 POSTN PLAUR COL11A1 PTHLH LUM COL6A3 IL32

Column: Table_3.XLSX-Table_3-1-Unnamed_30
Caption: in a previous study (Guo et al., 2018). All gene signatures are listed in **Supplementary Table 3**  Click here for additional data file
Genes (200): CSF3R GNAI3 APLNR OLR1 CX3CL1 PDE4B RGS16 CCRL2 FZD5 CCL5 TIMP1 LCP2 TNFSF15 IFNGR2 CXCL9 RHOG NDP LAMP3 CXCL6 C3AR1 CCL7 SPHK1 SRI CD70 KCNMB2 IL10RA IL18RAP MXD1 SLC31A1 OSM ABI1 P2RX7 ICAM4 F3 IFNAR1 AXL P2RX4 PTPRE C5AR1 SLC28A2 NFKBIA GP1BA PTAFR FFAR2 CLEC5A PVR SLC7A2 CCL17 ABCA1 NMI CCL20 TAPBP HRH1 PIK3R5 CMKLR1 BDKRB1 EMP3 NLRP3 PTGIR CD69 RAF1 CYBB GABBR1 TLR2 MARCO IL10 PTGER4 PCDH7 RGS1 ATP2C1 GPR132 KCNA3 SLAMF1 RASGRP1 PROK2 IL4R CCL2 EIF2AK2 CXCL10 IFITM1 ITGB8 GPR183 HPN ADRM1 CD40 EREG CCL24 EBI3 MSR1 CXCL8 SELENOS SLC31A2 ITGB3 TACR1 IL18 TNFRSF1B GPC3 MEFV BTG2 VIP SLC4A4 LDLR TNFSF10 ATP2A2 SLC7A1 CXCL11 ROS1 KIF1B CD14 NOD2 BST2 CALCRL MMP14 NMUR1 MEP1A SGMS2 CD48 ADM OSMR IRF7 P2RY2 TACR3 GNA15 HAS2 CHST2 SLC1A2 IRAK2 PLAUR RNF144B ACVR2A LY6E RELA CCL22 AHR IL6 OPRK1 SELE IL18R1 CXCR6 SELL IL2RB PSEN1 CD55 CSF3 NFKB1 LYN NAMPT CCR7 ATP2B1 ADORA2B CD82 STAB1 TPBG IL12B ICAM1 BEST1 MET SCN1B SCARF1 RIPK2 TNFSF9 KLF6 IL15 MYC ICOSLG SLC11A2 LTA FPR1 GCH1 AQP9 TNFAIP6 NPFFR2 CSF1 TNFRSF9 IRF1 RTP4 ITGA5 LIF PTGER2 TLR1 SERPINE1 INHBA IL1R1 EDN1 IL1A LPAR1 ACVR1B LCK TLR3 IL1B PDPN IL7R ADGRE1 SEMA4D KCNJ2 CDKN1A DCBLD2 HBEGF IL15RA HIF1A
